Source: Rummagene, which extracts columns of genes from supplementary tables. Genes are given as human symbols even where the study used another organism, and not in the table's order.

Genes (10): ALKBH1, ALKBH3, TRMT10C, TRMT6, TRMT61A, TRMT61B, YTHDC1, YTHDF1, YTHDF2, YTHDF3
Column: mmc1.xlsx-Table1-Supplementary_table_1

Genes (13): ALYREF, DNMT1, DNMT3A, DNMT3B, NOP2, NSUN2, NSUN3, NSUN4, NSUN5, NSUN6, NSUN7, TET2, TRDMT1
Column: mmc2.xlsx-Table2-Supplementary_table_2

Genes (21): ALKBH5, CBLL1, ELAVL1, FMR1, FTO, HNRNPA2B1, HNRNPC, IGF2BP1, LRPPRC, METTL14, METTL3, RBM15, RBM15B, VIRMA, WTAP, YTHDC1, YTHDC2, YTHDF1, YTHDF2, YTHDF3, ZC3H13
Column: mmc3.xlsx-Table3-Supplementary_table_3

Genes (8): MLH1, MSH2, MSH3, MSH4, MSH5, MSH6, PMS1, PMS2
Column: mmc4.xlsx-Table4-Table4_the_gene_list_of_MMR

Paper: PMC11760290
